Paper: PMC10243030
Gene lists read by software from the paper's tables and supplementary files (Rummagene). Names were converted to human gene symbols, whatever the organism studied; row order is not kept.

Column: 12967_2023_4236_MOESM2_ESM.docx-2-Symbol
Caption: kit (TaKaRa, RR047A). Gene expression was analyzed using Fast SYBR Green Master Mix (TaKaRa, RR8**2**)  Additional file 2: Table S1. Primary antibodies and Second antibodies. Table S2. Primers for RT-qPCR. Table S3. IPA results of FDFT1, DHCR7, ACAT2, HMGCR, HMGCS15 genes
Genes (5): ACAT2, FDFT1, HMGCS1, HMGCR, DHCR7
